Gene lists read by software from the paper's tables and supplementary files (Rummagene). Names were converted to human gene symbols, whatever the organism studied; row order is not kept.

Genes (13): AGAP2 CDK4 EGFR FBXW7 FGFR3 LEPROTL1 LMO1 MAP2K2 MAPKAPK2 PIK3CA PLEKHS1 TBC1D12 USP15
Column: 13045_2023_Article_1425.nxml--Gene_name
Caption: APOBEC**3**  Recurrent APOBEC3-induced somatic mutations and copy number alterations in cancerEGFR*FGFR3MEK2PIK3CAFBXW7ADGR6/GPR126TBC1D12LMO1PLEKHS1WDR74**LEPROTL1AGAP2CDK4EGFRMAPKAPK2USP15Tumor suppressor

Paper: PMC10044795
